Gene lists read by software from the paper's tables and supplementary files (Rummagene). Names were converted to human gene symbols, whatever the organism studied; row order is not kept.

Genes (105): ABCF1, ALDOA, ANP32B, ARPC1B, ARPC5, ATP5F1E, ATP5ME, ATP5MK, ATP6V1G1, CCL17, CCL22, CCNG1, CCNI, CCR7, CD44, CD83, CMSS1, CORO1A, COX16, COX6A1, DDT, DDX1, DDX21, DENR, DPYSL2, DYNLL1, EIF2S2, EIF3H, EIF3J, EIF5B, ERH, FLNA, FNBP1, FTL, GPR157, H3-3A, H3-3B, HLA-C, HYOU1, LCP1, LIMD2, METAP2, MIF, MKNK2, MRPL23, MT-ATP6, MT-ATP8, MT-ND2, MT-ND3, NAPSA, NARS1, NDUFA1, NDUFA11, NDUFA3, NDUFB1, NEDD8, NME2, OAZ1, PA2G4, PDCD11, PET100, PLEC, PPA1, PPDPF, PPP1CA, PPP2CA, PRDX2, PSMA6, PSMD9, PTPRCAP, ROMO1, RPL26, RPL34, RPL36, RPL37, RPL37A, RPL38, RPL39, RPS15A, RPS21, RPS27, RPS28, RPS29, RPS3A, RPS4X, RPSA, RUNX3, S100A4, SAMSN1, SCD, SKP1, SLC25A5, SLIRP, SNRPB2, SRSF9, TAF11, TIMP1, TMA7, TMEM14B, TNFAIP2, TNNI1, TOMM5, UBD, WDR83OS, YWHAE
Column: ppat.1012683.s010.docx-0-Gene

Paper: PMC11556684
